Paper: PMC8551327
Gene lists read by software from the paper's tables and supplementary files (Rummagene). Names were converted to human gene symbols, whatever the organism studied; row order is not kept.

Column: 41467_2021_26270_MOESM6_ESM.xlsx-exptl_setup-Sample
Caption: Supplementary Data 3
Genes (9): KRT5, C6, C3, KRT4, C2, C4A, KRT3, C5, KRT1
